Source: Rummagene, which extracts columns of genes from supplementary tables. Genes are given as human symbols even where the study used another organism, and not in the table's order.

Genes (10): CDCA8, TOP2A, RRM2, CCNB2, CDC20, TPX2, UBE2C, CENPF, KIF2C, CDK1
Column: or-44-03-0873.nxml--Unnamed_0
Caption: UBE2C and TPX2 expression levels were higher in tumors with deep myometrial invasion (MI) (**Table III**)  Association analysis between mRNA expression of hub genes and clinicopathological parametersGeneRRM2HighLowCDC20TOP2ACDCA8UBE2CTPX2CDK1CCNB2KIF2CCENPF

Paper: PMC7388212
